Gene lists read by software from the paper's tables and supplementary files (Rummagene). Names were converted to human gene symbols, whatever the organism studied; row order is not kept.

Genes (2363): A2M, A4GALT, AAK1, ABCA3, ABCA4, ABCA7, ABCB4, ABCC4, ABCG1, ABCG2, ABHD12B, ABHD17C, ABHD2, ABTB3, ACBD7, ACKR3, ACSBG1, ACSL1, ACSS3, ACTC1, ACTMAP, ACTN3, ACVR1, ACVR2B, ADA2, ADAM11, ADAM12, ADAMTS10, ADAMTS15, ADAMTS17, ADAMTS19, ADAMTS20, ADAMTS4, ADAMTS8, ADAMTS9, ADCY2, ADCY3, ADCY5, ADCY8, ADCYAP1R1, ADD2, ADGRA2, ADGRB1, ADGRE5, ADGRG2, ADGRV1, ADRA2A, ADSS1, AEBP1, AFAP1, AFF3, AFF4, AGPAT2, AGPAT3, AGPS, AGTRAP, AHNAK, AHNAK2, AHRR, AIF1L, AIFM2, AIG1, AJAP1, AJUBA, AK4, AK5, AK7, AKAP1, AKAP12, AKAP13, AKAP6, ALDH1L2, ALDH4A1, ALDH6A1, ALG14, ALG6, ALPK3, ALPL, ALS2CL, AMOT, AMT, ANGPT1, ANGPT2, ANGPTL2, ANKH, ANKLE1, ANKRD18A, ANKRD18B, ANKRD33B, ANKRD50, ANKRD6, ANO2, ANTXR1, ANTXR2, ANXA1, ANXA2, ANXA6, AOPEP, AOX1, AP1G2, AP1M2, AP1S3, AP5S1, APBA1, APC2, APCDD1, APH1B, APLN, APLNR, APLP2, APOBEC3C, APOC1, APOE, APOL2, APOLD1, APRT, AQP1, ARC, ARFGEF3, ARHGAP10, ARHGAP22, ARHGAP24, ARHGAP26, ARHGAP27, ARHGAP28, ARHGAP29, ARHGAP31, ARHGAP45, ARHGAP6, ARHGAP8, ARHGEF10L, ARHGEF12, ARHGEF16, ARHGEF17, ARHGEF26, ARHGEF28, ARHGEF3, ARHGEF35, ARHGEF39, ARHGEF40, ARHGEF5, ARID3B, ARID5B, ARL4A, ARMCX3, ARMCX6, ARRDC3, ARSD, ARSJ, ARV1, ASB13, ASB8, ASCC3, ASMTL, ASPNAT, ASRGL1, ASS1, ASTN1, ASXL3, ATF5, ATF7IP2, ATG4A, ATG7, ATL1, ATOH8, ATOSA, ATOSB, ATP10A, ATP10D, ATP1A2, ATP1A3, ATP1B1, ATP1B2, ATP7A, ATP7B, ATP8A1, ATP9A, ATXN1, AXIN2, AZIN2, B2M, B3GALT1, B3GALT2, B3GALT5, B3GAT1, B3GLCT, B3GNT5, B3GNT7, B3GNT9, B4GALNT1, B4GALNT3, BAALC, BACH2, BAIAP2L1, BAMBI, BARX2, BAZ2B, BBOF1, BBS5, BBS9, BCAM, BCL11A, BCL11B, BCL2L11, BDH1, BEND3, BEND4, BEX1, BEX2, BGN, BICC1, BICDL1, BLACAT1, BMAL2, BMI1, BMP1, BMP2, BMP4, BMP7, BMPR2, BNC1, BNC2, BNIP3, BORCS7, BRF1, BST2, BTBD6, BTN3A1, BTN3A2, C12orf75, C15orf61, C17orf58, C1GALT1, C1QTNF6, C1QTNF7, C1R, C1orf115, C1orf226, C1orf94, C2CD2, C2CD2L, C2CD4C, C3orf52, C3orf70, C5orf24, C6orf132, C9orf72, CA12, CA14, CA4, CAB39L, CABLES1, CABP1, CACNA1A, CACNA1C, CACNA1E, CACNA1G, CACNA1I, CACNA2D3, CACNB3, CACNG4, CACNG7, CACNG8, CADM2, CADM3, CADM4, CADPS2, CALB1, CALCOCO1, CALCRL, CALN1, CAMK1D, CAMK2D, CAMK2N1, CAMKV, CAMSAP3, CAPN6, CARD10, CARNMT1, CASP7, CASP8, CAST, CASZ1, CAT, CBFA2T2, CBFB, CBR1, CBS, CBX4, CCBE1, CCDC136, CCDC160, CCDC169, CCDC171, CCDC177, CCDC24, CCDC3, CCDC33, CCDC50, CCDC69, CCDC71L, CCDC74A, CCDC80, CCDC85C, CCDC88C, CCDC92, CCL2, CCM2L, CCN4, CCNE1, CCNE2, CCNG2, CCSER2, CD101, CD109, CD200, CD248, CD2AP, CD302, CD40, CD44, CD47, CD63, CD74, CD83, CD9, CD99, CDC42BPG, CDC42EP5, CDCA7L, CDH1, CDH10, CDH11, CDH20, CDH23, CDH3, CDH4, CDHR1, CDK19, CDK5R1, CDKL5, CDKN1A, CDKN1B, CDKN1C, CDON, CDRT4, CDS1, CDT1, CDX1, CDX2, CECR2, CEL, CELF2, CELF5, CELSR1, CELSR2, CELSR3, CENPH, CEP112, CEP126, CER1, CES3, CFAP20DC, CFAP263, CFAP298, CFAP91, CFAP92, CGN, CHCHD10, CHD3, CHEK2, CHGA, CHMP3, CHN2, CHPF2, CHRDL1, CHRFAM7A, CHRM4, CHRNA7, CHRND, CHST11, CHST15, CHST2, CHST3, CHST7, CHST9, CHSY1, CHSY3, CIART, CIMAP3, CISH, CKB, CKMT1A, CKMT1B, CLDN1, CLDN11, CLDN19, CLDN6, CLDN7, CLEC16A, CLEC1A, CLIP2, CLIP4, CLMN, CLMP, CLN5, CLU, CLVS2, CLYBL, CMAS, CNKSR1, CNKSR2, CNMD, CNN1, CNNM2, CNNM3, CNRIP1, CNTFR, CNTN1, CNTNAP2, CNTNAP3, CNTNAP3B, COBL, COL11A1, COL11A2, COL12A1, COL14A1, COL16A1, COL18A1, COL1A1, COL1A2, COL23A1, COL26A1, COL3A1, COL4A1, COL4A2, COL4A6, COL5A1, COL5A2, COL6A1, COL6A2, COL6A3, COL9A1, COLEC12, COMMD3, COMTD1, COQ2, COQ8A, CORO2A, CORO2B, CPE, CPEB2, CPED1, CPNE4, CPOX, CPQ, CPT1A, CRACD, CRB2, CREB3L1, CREB3L2, CREB5, CREBBP, CRHR1, CRIM1, CRIP2, CRIP3, CRISPLD1, CRISPLD2, CRTC3, CRYBG2, CRYL1, CSDC2, CSGALNACT2, CSMD3, CSPG4, CSPG5, CSRNP1, CSRNP2, CTBS, CTDSP2, CTIF, CTNNA2, CTNND2, CTSB, CTSK, CTSV, CTTNBP2, CUEDC1, CXADR, CXCL12, CXXC5, CYBA, CYBRD1, CYFIP2, CYP24A1, CYP26A1, CYP26B1, CYP2S1, CYP39A1, CYP7B1, CYRIA, CYSTM1, CYTH3, CYTL1, DAAM2, DAB1, DAB2, DACH1, DACT3, DAPK2, DAZAP2, DBNDD1, DBNDD2, DCAF17, DCHS1, DCN, DCX, DDHD1, DDIT4L, DDR1, DDR2, DDX25, DEMA1, DENND1B, DENND2A, DENND2B, DEPDC1B, DES, DGKH, DHRS11, DIPK2A, DISC1, DISP1, DLC1, DLGAP1, DLGAP3, DLL1, DLL3, DLX1, DLX2, DLX5, DLX6, DMD, DMKN, DMRTA1, DMTN, DNAAF11, DNAAF9, DNAH11, DNAI3, DNAJC15, DNASE1, DNM1, DNMT3B, DOC2B, DOCK10, DOCK3, DOK6, DPF3, DPH6, DPP10, DPP4, DPP6, DPP7, DPPA4, DPT, DPYSL3, DPYSL4, DRAM1, DSG2, DSTYK, DTX1, DTX3L, DUSP18, DUSP23, DUSP4, DUSP5, DUSP7, DYNC1I1, DYRK1B, DYRK4, DZANK1, E2F5, EBF4, ECE2, ECM1, EDA, EDAR, EDNRA, EEPD1, EFEMP1, EFHD1, EFNA5, EFNB1, EGFLAM, EGFR, EGLN3, EGR1, EHD2, ELF1, ELF4, ELK3, ELMO1, ELN, ELOVL1, ELOVL2, EMB, EMILIN1, EMILIN2, EMILIN3, EML5, EMP3, EN2, ENC1, ENG, ENHO, ENO2, ENOX1, ENPP1, ENPP4, ENPP5, ENTPD7, ENTREP2, EOMES, EPB41L3, EPB41L4B, EPCAM, EPHA1, EPHA2, EPHB1, EPHB6, EPHX2, EPHX3, EPM2AIP1, EPOP, EPPK1, EPS8, EPS8L2, EPSTI1, ERBB2, ERCC6L, ERVMER34-1, ESRP1, ESRP2, ESRRG, ETS1, EVA1A, EVA1B, EVC, EVI5, EXOSC5, F10, F11R, F13A1, F2RL1, F3, FABP5, FABP7, FAM107B, FAM110B, FAM114A1, FAM124A, FAM13B, FAM149A, FAM161B, FAM163A, FAM168A, FAM171B, FAM174B, FAM184A, FAM20C, FAM216A, FAM221A, FAM222A, FAM43A, FAM47E-STBD1, FAM86B1, FAM89A, FAM89B, FARP1, FAT1, FBLIM1, FBLN5, FBN1, FBRS, FBXL17, FBXL3, FBXL7, FBXO27, FCGRT, FCHO1, FDXR, FEZ1, FEZF1, FGD4, FGD5, FGF11, FGF13, FGF17, FGF19, FGF2, FGF4, FGF7, FGF8, FGF9, FGFBP3, FGFR4, FHDC1, FHIP2A, FHL1, FHL2, FHOD3, FIGN, FIGNL2, FILIP1L, FITM2, FKBP11, FKBP14, FKBP7, FKBP9, FLI1, FLNC, FLRT1, FLRT2, FLT1, FLT4, FLVCR1, FMNL3, FMOD, FN1, FNDC4, FNDC5, FOSL2, FOXA3, FOXC1, FOXI3, FOXL1, FOXO3, FRAT2, FRMD4A, FRMD4B, FRMD5, FRMD6, FRZB, FST, FSTL3, FSTL4, FUT9, FXYD5, FYTTD1, FZD1, FZD10, FZD5, FZD6, FZD7, FZD8, GABRA5, GABRB2, GABRB3, GAD1, GADD45A, GADD45B, GAL, GAL3ST1, GAL3ST3, GALNT12, GALNT13, GALNT14, GALNT16, GALNT17, GALNT3, GALNT7, GAP43, GAS1, GAS2L1, GAS7, GASK1B, GATM, GBX2, GCA, GCHFR, GCNT1, GCNT2, GDF10, GDPD2, GDPD5, GFOD1, GFPT2, GGCT, GGT1, GHDC, GJA3, GKAP1, GLB1L3, GLCE, GLDC, GLI3, GLIPR2, GLIS3, GLMP, GLRB, GLT8D2, GMDS, GNA11, GNAI1, GNAO1, GNG11, GNG12, GNG2, GNG7, GOLGA3, GOLGA6L4, GOLIM4, GPC1, GPC6, GPLD1, GPM6A, GPM6B, GPR137B, GPR137C, GPR155, GPR160, GPR161, GPR176, GPR19, GPR37, GPR63, GPRC5B, GPRIN2, GRAMD1B, GREB1, GREB1L, GRIA1, GRIA3, GRIK5, GRK3, GRK4, GRK5, GRM8, GRTP1, GSE1, GSN, GSTM3, GTF2IRD2B, GUCY1A1, GUCY1B1, GXYLT2, GYPC, H1-2, H2AC18, H2AC6, H2BC12, H2BC21, H2BC5, H3C6, H4C8, H6PD, HABP4, HACL1, HAP1, HAPLN4, HAS3, HCFC2, HCN1, HCN4, HDAC9, HDC, HDDC3, HECA, HECW1, HEG1, HERC5, HERPUD1, HES1, HES7, HEY1, HEYL, HGSNAT, HHAT, HHIP, HHIPL2, HHLA1, HIP1R, HIVEP3, HK2, HLA-B, HLA-C, HLA-DOA, HLA-DPB1, HLA-DQB1, HLA-DRB1, HMCN1, HMGA1, HMMR, HMOX1, HOOK1, HOOK3, HOXA1, HOXA10, HOXA11, HOXA13, HOXA2, HOXA3, HOXA5, HOXA6, HOXA9, HOXB1, HOXB13, HOXB6, HOXC11, HOXC12, HOXC13, HOXD10, HOXD11, HOXD12, HOXD13, HOXD9, HPCAL1, HPDL, HPS1, HRC, HRH1, HRK, HS3ST1, HS3ST3A1, HS3ST3B1, HSD11B2, HSPA12A, HSPA1A, HSPA2, HSPB1, HSPE1, HTATIP2, HTRA1, HTRA3, HVCN1, ICA1, ICAM1, ICOSLG, ID1, ID2, ID3, ID4, IER5L, IFFO2, IFI44L, IFIT5, IFITM1, IGDCC3, IGDCC4, IGFBP2, IGFBP3, IGFBP5, IGFBP7, IGFBPL1, IGSF1, IGSF21, IGSF3, IGSF9B, IKZF2, IL10RB, IL11RA, IL13RA1, IL17D, IL17RA, IL17RD, IL1RAP, IL4R, IL6ST, ILDR2, IMPA2, INA, INAFM1, INHBA, INKA1, INPP1, INPP4B, INPP5D, INPP5F, INSR, IPO5, IQGAP2, IRF2BPL, IRS2, IRS4, IRX3, IRX5, ISLR, ISLR2, ISM1, ITGA11, ITGA3, ITGA4, ITGA5, ITGA6, ITGA7, ITM2A, ITM2B, ITPK1, ITPKB, ITPR1, ITPRID2, ITPRIPL2, JADE1, JADE2, JAK1, JCAD, JHY, JOSD2, JPH3, JPH4, JUN, JUNB, JUND, KALRN, KANK1, KANK2, KAT6B, KATNAL2, KATNB1, KAZALD1, KBTBD8, KCNB1, KCNC1, KCND1, KCND2, KCNH2, KCNK10, KCNK5, KCNMB4, KCNN1, KCNN2, KCNQ2, KCNQ5, KCNT2, KCTD10, KCTD12, KCTD14, KCTD21, KCTD6, KDM6B, KERA, KHDC1, KHDRBS2, KHDRBS3, KHK, KHNYN, KIAA0408, KIAA1614, KIAA1671, KIAA1755, KIDINS220, KIF17, KIF1A, KIF21A, KIF26B, KIF5A, KIFAP3, KIFC3, KIRREL1, KIRREL2, KITLG, KLF13, KLF15, KLF5, KLF6, KLHDC7A, KLHDC9, KLHL29, KLHL3, KLHL4, KLHL42, KLHL8, KMT5A, KNDC1, KREMEN1, KREMEN2, KRT18, KRT19, KRT8, KSR1, KYAT1, L1TD1, L3MBTL1, LACC1, LACTB2, LAMA2, LAMA3, LAMA4, LAMA5, LAMB1, LARGE2, LASP1NB, LAYN, LBH, LCK, LCTL, LDAF1, LDB2, LDLRAD3, LEF1, LEMD1, LGALS1, LGALS3, LGALS3BP, LHFPL4, LHFPL6, LHPP, LHX2, LIF, LIFR, LIMD1, LIN28A, LIN28B, LIPG, LIPT1, LIX1, LIX1L, LLGL2, LMF1, LMNA, LMO7, LMX1B, LNP1, LNPEP, LNPK, LNX2, LONRF2, LOX, LOXL2, LPAR1, LPAR3, LPCAT1, LPGAT1, LPIN1, LPL, LRAT, LRATD1, LRBA, LRCH1, LRCH2, LRFN1, LRIG1, LRIG3, LRP10, LRP11, LRP12, LRP1B, LRP2, LRP8, LRRC10B, LRRC17, LRRC2, LRRC27, LRRC32, LRRC37A3, LRRC4, LRRC4C, LRRC8C, LRRC8D, LRRC9, LRRFIP2, LRRN1, LRRN2, LRRN3, LRRN4CL, LSAMP, LSR, LTBP3, LUM, LXN, LY6G6D, LYN, LYNX1, LYPLAL1, LYST, MAB21L2, MACC1, MACF1, MACO1, MAF, MAFB, MAGI1, MAL2, MAML2, MAML3, MAN1A1, MAN1C1, MANSC1, MAP1A, MAP1B, MAP1LC3A, MAP2, MAP2K5, MAP2K6, MAP3K15, MAP3K9, MAP7, MAPK10, MAPK11, MAPK15, MAPKBP1, MARK1, MARVELD1, MARVELD2, MATCAP2, MATN2, MATN3, MB21D2, MBD2, MBNL1, MBNL2, MC1R, MCC, MCF2L, MCRIP2, MDGA1, MECOM, MED10, MED12L, MEF2C, MEGF9, MEIOC, MEIS1, MERTK, MET, METRNL, METTL8, MEX3B, MFAP2, MFAP4, MFSD11, MGLL, MGMT, MGST1, MICB, MIF4GD, MINAR1, MITF, MIXL1, MLLT11, MLLT6, MMP11, MMP14, MMP2, MMP25, MN1, MND1, MOB3A, MOB3B, MOB3C, MOCOS, MORC4, MPPED2, MPV17L, MRAS, MRC2, MRGPRF, MRM1, MROH8, MRPS28, MSRA, MSRB3, MSX1, MSX2, MT1X, MTA3, MTCL1, MTFP1, MTMR11, MTMR6, MTMR7, MTSS1, MTURN, MUC3A, MUSTN1, MVP, MXD1, MXRA5, MYCL, MYEF2, MYH14, MYLIP, MYLK, MYO16, MYO1B, MYO5A, MYO5B, MYO5C, MYO6, MYOF, MYOZ3, N4BP3, NAALAD2, NAB2, NABP1, NACAD, NACC2, NALF2, NANOG, NANOGP8, NANOS1, NAP1L2, NBEAL2, NBL1, NBPF1, NBPF10, NBPF14, NBPF15, NBPF19, NBPF20, NBPF26, NBPF8, NBPF9, NCAN, NCEH1, NCK2, NCKAP5, NCR3LG1, NDNF, NDRG1, NEBL, NECAB2, NECTIN1, NEDD9, NEFL, NEFM, NEK6, NEK7, NEK8, NELL2, NETO1, NETO2, NEU3, NEXMIF, NFASC, NFATC1, NFATC2, NFATC4, NFE2L3, NFIA, NFIB, NFIX, NHERF1, NHERF2, NHSL2, NID1, NID2, NIN, NIPAL1, NKD1, NKD2, NKX1-2, NLE1, NLGN3, NLGN4X, NLK, NLN, NLRP2, NME3, NME5, NMRAL1, NMRK2, NMU, NOD1, NOS1, NOS1AP, NOTUM, NOX4, NPAS2, NPIPA5, NPL, NPTXR, NPY1R, NQO2, NR1H3, NR3C1, NR5A2, NR6A1, NRARP, NRCAM, NRGN, NRP1, NRP2, NRTN, NRXN3, NSG1, NSUN7, NT5E, NT5M, NTF3, NTM, NTN1, NTN4, NTNG2, NTS, NUAK1, NUAK2, NUDT12, NUDT7, NUMA1, NUP210, NUP37, NUTM2B, NXN, NXPH2, NXPH4, NYAP1, NYNRIN, OAF, OCA2, OCIAD2, OCLN, ODC1, OLFM1, OLFML1, OLFML3, OMA1, OPHN1, OPTN, OR8S1, OSBP2, OTX2, OXR1, P4HA2, PABIR2, PABPC4L, PAG1, PAIP2B, PAK4, PALLD, PALM, PALM2AKAP2, PAM, PAQR9, PARD3B, PARD6B, PARVA, PAWR, PAX2, PAX3, PAX5, PCDH11X, PCDH18, PCDH9, PCDHAC2, PCDHB10, PCDHB14, PCDHB16, PCDHB2, PCDHB9, PCDHGB4, PCDHGB6, PCED1B, PCGF1, PCGF5, PCLO, PCOLCE, PCOLCE2, PCSK2, PCSK5, PCSK9, PCYOX1L, PCYT1B, PDCD2L, PDE10A, PDE11A, PDE4D, PDE4DIP, PDE5A, PDE7B, PDE8A, PDGFA, PDGFC, PDGFD, PDGFRA, PDGFRB, PDK3, PDLIM2, PDLIM4, PDP1, PDPN, PDYN, PDZD2, PEG3, PELI1, PENK, PEX7, PFKFB3, PGF, PGM1, PGM2L1, PGM5, PHACTR3, PHF2, PHF20L1, PHF7, PHLDB2, PHLPP1, PHOSPHO2, PHYHD1, PHYHIPL, PID1, PIERCE1, PIEZO2, PIF1, PIGC, PIK3AP1, PIK3CB, PIK3R3, PIKFYVE, PIM2, PIP5K1B, PIPOX, PKDCC, PKNOX2, PKP2, PLA2G4A, PLAAT3, PLAC1, PLAU, PLBD1, PLCB1, PLCH1, PLCL2, PLCXD1, PLD5, PLEC, PLEKHA6, PLEKHA7, PLEKHB1, PLEKHF1, PLEKHG1, PLEKHG6, PLEKHH1, PLEKHM3, PLK2, PLOD1, PLOD3, PLPP2, PLPP7, PLPPR2, PLS1, PLS3, PLSCR1, PLXNA3, PLXNA4, PLXNC1, PMAIP1, PMEPA1, PMP22, PNMA2, PNMA3, PNMA8B, PNPLA4, PNPO, PNRC1, PODXL, POLR3G, POU3F1, POU6F1, POU6F2, PPARD, PPARGC1B, PPFIBP2, PPIC, PPL, PPM1H, PPM1J, PPM1M, PPP1R13L, PPP1R15A, PPP1R16B, PPP1R18, PPP1R1A, PPP1R26, PPP1R3B, PPP1R9A, PPP1R9B, PPP2R2B, PPP2R2C, PPP2R5B, PPP3CC, PPP4R4, PRAC1, PRAC2, PRDM1, PRDM14, PRDM16, PRDM2, PRDM4, PRDM5, PRDX1, PREX2, PRICKLE3, PRIMA1, PRKAA2, PRKAR1B, PRKAR2B, PRKCB, PRKCE, PRKD1, PRKG1, PROB1, PROM1, PROS1, PROSER2, PROX1, PRR16, PRR36, PRR5L, PRRT2, PRRX2, PRSS12, PRSS16, PRSS23, PRSS56, PRSS8, PRTG, PRUNE2, PSMG4, PSTPIP2, PTGES3L, PTGES3L-AARSD1, PTGIS, PTGR2, PTGR3, PTGS1, PTGS2, PTH1R, PTK2B, PTK7, PTP4A3, PTPN21, PTPN5, PTPN6, PTPRB, PTPRF, PTPRR, PTPRT, PTPRZ1, PUDP, PWWP2B, PWWP3B, PXDC1, PXDN, PXK, PXMP2, PYGO1, PYROXD2, RAB22A, RAB27A, RAB30, RAB31, RAB32, RAB36, RAB38, RAB39B, RAB3B, RAB3C, RAB3IL1, RAB3IP, RAB40B, RAB42, RAB9B, RAD50, RADX, RAI1, RALB, RALGPS1, RALGPS2, RAP1GAP, RAP1GAP2, RARA, RARG, RASGEF1A, RASGRF2, RASL12, RASSF1, RASSF3, RASSF7, RASSF8, RBFOX1, RBFOX3, RBM47, RBMS2, RBMS3, RBPMS2, RCAN2, REC8, REEP1, REEP6, RELN, RERG, RET, RFLNA, RFLNB, RFTN2, RFX4, RGL1, RGMA, RGPD5, RGPD6, RGPD8, RGS3, RGS4, RGS5, RGS9, RHBDL3, RHOB, RHOBTB2, RHOBTB3, RHOF, RHOJ, RHOU, RHPN1, RIC1, RIC3, RIDA, RIMBP2, RIMS2, RIMS4, RIN2, RIN3, RIPOR2, RIPPLY2, RMI2, RND2, RND3, RNF103, RNF125, RNF150, RNF152, RNF175, RNF182, RNF43, RNFT1, RNFT2, ROBO2, ROR1, ROR2, RORB, RPA3, RPE65, RPL17-C18orf32, RPP25L, RPRM, RPS6KA5, RPS6KA6, RPS6KL1, RSPO3, RSPO4, RTL5, RTN4RL1, RTN4RL2, RUBCNL, RUMY1, RUMY2, RUMY3, RUMY4, RUNX1, RUNX1T1, RUNX2, RUNX3, RUSC2, RXRB, RYR1, RYR2, S100A10, S100A11, S100A4, S1PR2, S1PR5, SACK1F, SACK1H, SALL2, SALL4, SAMD14, SAMD4A, SAMD5, SAMD8, SAPCD2, SARM1, SATB1, SATB2, SCARF2, SCD5, SCG3, SCG5, SCHIP1, SCN4A, SCN5A, SCNN1A, SCRG1, SCUBE2, SDC1, SDC2, SDC3, SDCBP, SEC14L2, SEC14L6, SEL1L3, SELENOM, SEMA3A, SEMA3B, SEMA3C, SEMA3F, SEMA3G, SEMA4B, SEMA4D, SEMA4F, SEMA5A, SEMA5B, SEMA6B, SEMA6C, SEMA6D, SERINC2, SERINC5, SERPINB1, SERPINB8, SERPINB9, SERPINE1, SERPINF1, SERPINI1, SERTAD1, SERTAD2, SERTAD4, SESN1, SESTD1, SETBP1, SETD6, SETDB2, SFMBT2, SFRP1, SFRP2, SFXN2, SGCD, SGMS2, SH2B3, SH2D5, SH3BP2, SH3BP5, SH3GL2, SH3PXD2A, SH3PXD2B, SHANK2, SHB, SHD, SHISAL1, SHOX2, SHROOM2, SHROOM3, SHROOM4, SINHCAF, SIPA1L2, SIRT2, SIX4, SKAP2, SLAIN1, SLC12A8, SLC13A3, SLC15A3, SLC16A10, SLC16A4, SLC18A2, SLC19A3, SLC1A1, SLC1A3, SLC1A4, SLC1A6, SLC24A3, SLC25A21, SLC25A24, SLC25A43, SLC27A5, SLC29A1, SLC29A2, SLC29A4, SLC2A1, SLC2A11, SLC2A12, SLC2A4, SLC30A4, SLC33A2, SLC35D1, SLC35F1, SLC35F2, SLC35F3, SLC37A1, SLC38A4, SLC38A5, SLC39A10, SLC3A2, SLC40A1, SLC43A2, SLC44A5, SLC45A4, SLC4A11, SLC4A3, SLC4A4, SLC6A15, SLC6A16, SLC7A11, SLC7A14, SLC7A8, SLC8A2, SLC9A7, SLCO1A2, SLCO3A1, SLFN13, SLFN5, SLIT2, SLIT3, SLITRK4, SLITRK5, SLITRK6, SLX1A, SLX1B, SMAD3, SMAD6, SMAD7, SMAD9, SMAGP, SMAP2, SMARCA2, SMARCD3, SMIM13, SMIM29, SMIM3, SMOC1, SMOX, SMPD1, SMPDL3A, SMPDL3B, SMS, SMYD3, SNAI1, SNAI2, SNAP25, SNCAIP, SNN, SNRK, SNTA1, SNTB1, SNX10, SNX22, SNX9, SORCS1, SORL1, SOSTDC1, SOX11, SOX13, SOX2, SOX3, SOX4, SOX6, SP7, SP8, SP9, SPACA6, SPARC, SPATS2L, SPINT2, SPP1, SPRED1, SPRY1, SPTSSB, SRCIN1, SRGAP2, SRPX, SRPX2, SSC4D, SSH1, SSPN, ST3GAL1, ST3GAL4, ST3GAL5, ST3GAL6, ST6GAL2, ST6GALNAC3, ST6GALNAC5, ST8SIA1, ST8SIA3, ST8SIA4, ST8SIA5, ST8SIA6, STAC, STAMBPL1, STARD13, STARD8, STARD9, STEAP2, STEAP3, STK17B, STK32B, STK38, STOM, STON2, STOX1, STUM, STX3, STXBP2, STXBP6, SUGCT, SULF1, SULT1A3, SULT1C2, SULT1C4, SUN2, SUSD1, SVEP1, SVIL, SYDE1, SYDE2, SYN1, SYNE1, SYNGR1, SYNGR3, SYNM, SYNPO, SYNPO2, SYNPR, SYT1, SYT14, SYT16, SYT17, SYT3, SYT6, SYT7, SYTL1, SYTL2, SYTL4, TAF4B, TAFA5, TAGLN3, TAMALIN, TANC1, TANC2, TAOK3, TARBP1, TAX1BP3, TBC1D12, TBC1D30, TBC1D31, TBC1D9, TBX15, TBX2, TBX3, TBX6, TBXT, TCEAL2, TCEAL7, TCERG1L, TCF12, TCF15, TCF4, TCF7, TCIRG1, TDO2, TDRKH, TDRP, TEAD1, TEAD3, TEDC2, TEK, TENM2, TENT5B, TERF1, TERF2IP, TERT, TES, TESC, TESK2, TESMIN, TET1, TET2, TET3, TEX261, TFAP2A, TFAP2B, TFAP2C, TFB1M, TGFB1I1, TGFB2, TGFB3, TGFBI, TGFBR2, THBS1, THBS2, THBS4, THEMIS2, THSD4, THUMPD2, TIAM2, TIMCC, TIMP1, TIMP2, TIMP3, TIMP4, TIPARP, TJP2, TK2, TLCD1, TLCD2, TLCD3B, TLCD4, TLE4, TLE5, TLL2, TLR4, TM7SF2, TMCO6, TMEFF2, TMEM100, TMEM117, TMEM119, TMEM121, TMEM132B, TMEM132C, TMEM132D, TMEM14C, TMEM150C, TMEM158, TMEM178A, TMEM178B, TMEM200A, TMEM204, TMEM215, TMEM255A, TMEM263, TMEM268, TMEM35B, TMEM42, TMEM44, TMEM51, TMEM65, TMEM74B, TMEM88, TMEM92, TMOD3, TMTC2, TMX4, TNC, TNFAIP2, TNFAIP8, TNFRSF10A, TNFRSF10C, TNFRSF10D, TNFRSF11A, TNFRSF11B, TNFRSF19, TNFRSF8, TNIK, TNNT1, TNRC18, TNS1, TNS3, TNXB, TOM1L1, TOM1L2, TOP2B, TOX3, TP53INP1, TP53INP2, TPCN2, TPM4, TRABD2A, TRABD2B, TRAF3, TRAF3IP2, TRAK2, TRANK1, TRAPPC6A, TRIB1, TRIB3, TRIL, TRIM14, TRIM16, TRIM45, TRIM5, TRIM6, TRIM71, TRIML2, TRIO, TRMT9B, TRPA1, TRPC4, TRPM3, TRPS1, TSC22D2, TSC22D3, TSC22D4, TSHZ1, TSHZ2, TSHZ3, TSPAN18, TSPAN33, TSPAN7, TSPAN9, TSPO, TSPOAP1, TST, TSTD1, TTC28, TTC3, TTF2, TTLL11, TTYH1, TUBA1A, TUBA4A, TUBB2A, TUBB4A, TUBB6, TUNAR, TVP23C, TVP23C-CDRT4, TWIST1, TWIST2, TXNL4B, TYK2, TYRP1, UBASH3B, UBE2Q2, UBE2QL1, UGCG, UGT3A2, ULBP1, ULK2, UNC13A, UNC5B, UNG, UPP1, URAD, USP2, USP44, USP51, UTRN, VAMP8, VASH1, VASN, VAT1L, VAV3, VEGFA, VEGFC, VENTX, VGLL3, VIM, VPS13D, VPS9D1, VRTN, VSIG10, VSIG10L, VSNL1, VWA5A, VWCE, VWDE, WASF3, WBP1L, WDR47, WDR54, WDR89, WFDC2, WFIKKN1, WIF1, WIPF1, WIPF3, WNT11, WNT3A, WNT5A, WNT8A, WTIP, WWTR1, XKR4, XKR7, XYLT1, YAF2, YBX2, YPEL5, ZAP70, ZBED3, ZBED6, ZBTB1, ZBTB16, ZBTB41, ZBTB47, ZBTB8B, ZC3HAV1, ZCCHC12, ZCCHC14, ZCCHC24, ZDHHC12, ZDHHC15, ZDHHC4, ZDHHC9, ZEB1, ZEB2, ZFHX3, ZFHX4, ZFP36L2, ZFP42, ZFPM2, ZFR2, ZFTA, ZHX1, ZHX3, ZIC1, ZIC4, ZMIZ1, ZMYND11, ZNF101, ZNF106, ZNF121, ZNF148, ZNF154, ZNF219, ZNF235, ZNF25, ZNF273, ZNF316, ZNF331, ZNF334, ZNF385C, ZNF428, ZNF436, ZNF442, ZNF483, ZNF491, ZNF493, ZNF503, ZNF516, ZNF521, ZNF544, ZNF551, ZNF57, ZNF587B, ZNF589, ZNF618, ZNF619, ZNF620, ZNF654, ZNF671, ZNF681, ZNF70, ZNF703, ZNF704, ZNF747, ZNF75D, ZNF800, ZNF804A, ZNF813, ZNF827, ZNF831, ZNF844, ZNF850, ZNF853, ZNF90, ZNF93, ZNRF2, ZNRF3, ZSCAN10, ZSWIM6, ZSWIM8
Column: mmc4.xlsx-group_5-Unnamed_8

Genes (178): ABCD1, ADGRG2, AHR, AHRR, AK5, AKR1C3, ALDH1A3, ANKH, ANKRD29, ANO4, ANPEP, APH1B, ARHGEF3, ATL3, BAMBI, BCL11A, BNC2, C1R, C3orf70, CA12, CACNA2D3, CADPS, CAPN6, CASZ1, CCN1, CD109, CDH3, CDKL5, CLIP2, CMPK2, CNTLN, COL11A2, COL16A1, COL21A1, COL8A2, CORO2B, CRISPLD2, CXCL14, CYBRD1, DCX, ELN, EMILIN3, ERBB4, EVA1A, F3, FAM20C, FAT1, FOXN3, GABARAPL1, GAS7, GOLGA6L4, GPNMB, GRIK1, GRIK2, GSE1, HCN1, HDAC9, HECW1, HES1, HIP1R, HRH1, HRK, HSPB1, IL7R, IRF2BPL, IRS2, ISY1-RAB43, KAT6B, KCNMA1, KDM7A, KIT, KLF5, LBH, LDLRAD4, LGALS3, LMNA, LMO7, LRCH1, LRRC2, LRRN1, MAFB, MARCHF4, MBNL3, MCOLN3, MEGF10, MERTK, MKX, MYO5B, MYOZ3, NDRG2, NFIB, NHS, NR3C1, NSG1, NTNG1, NTNG2, NYNRIN, OLFM2, OPTN, OSBP2, OSBPL10, P4HA2, PABPC4L, PAK3, PALM3, PARP14, PCDHB16, PDE5A, PDZD2, PHLDA1, PIEZO1, PIEZO2, PIK3IP1, PINK1, PITPNC1, PLEKHF1, PLPPR4, PLS3, PLXNC1, PMAIP1, PMEPA1, POU6F1, PPIC, PPM1H, PPP1R3B, PRKCQ, PRKD1, PTPRT, RAB3IL1, RASGRF2, RASSF3, RFLNB, RGPD3, RGPD5, RSPO2, RUNX1T1, SCUBE1, SEPTIN5, SERPINB6, SERPINE1, SFXN3, SH3GL2, SHISA3, SHROOM2, SLC18B1, SLC4A4, SLC7A8, SLFN5, SLITRK2, SMAD7, SNED1, SNTB1, SORCS1, SOX4, SPATS2L, ST8SIA5, STC1, STK32B, STOM, SYNPO, SYNPO2, SYT14, TC2N, TES, THSD7A, TLE1, TLE5, TMEM200A, TMEM215, TNIP1, TOX, TRIB1, UNC5B, VAV3, VSTM2A, ZDHHC23, ZNF469, ZNF827
Column: mmc5.xlsx-kmeans_cluster1_dBase-Unnamed_47
Caption: Each of the gene clusters showed a distinct transcriptional behavior over time (Figure S4C; **Table S4**)  Table S4. List of genes included in each cluster (related to Figure S4C), the normalized read counts at each passage, and the biological process GO enrichment analysis results for each cluster (related to Figure S4D)

Genes (178): ABCD1, ADGRG2, AHR, AHRR, AK5, AKR1C3, ALDH1A3, ANKH, ANKRD29, ANO4, ANPEP, APH1B, ARHGEF3, ATL3, BAMBI, BCL11A, BNC2, C1R, C3orf70, CA12, CACNA2D3, CADPS, CAPN6, CASZ1, CCN1, CD109, CDH3, CDKL5, CLIP2, CMPK2, CNTLN, COL11A2, COL16A1, COL21A1, COL8A2, CORO2B, CRISPLD2, CXCL14, CYBRD1, DCX, ELN, EMILIN3, ERBB4, EVA1A, F3, FAM20C, FAT1, FOXN3, GABARAPL1, GAS7, GOLGA6L4, GPNMB, GRIK1, GRIK2, GSE1, HCN1, HDAC9, HECW1, HES1, HIP1R, HRH1, HRK, HSPB1, IL7R, IRF2BPL, IRS2, ISY1-RAB43, KAT6B, KCNMA1, KDM7A, KIT, KLF5, LBH, LDLRAD4, LGALS3, LMNA, LMO7, LRCH1, LRRC2, LRRN1, MAFB, MBNL3, MCOLN3, MEGF10, MERTK, MKX, MYO5B, MYOZ3, NBL1, NDRG2, NFIB, NHS, NR3C1, NSG1, NTNG1, NTNG2, NYNRIN, OLFM2, OPTN, OSBP2, OSBPL10, P4HA2, PABPC4L, PAK3, PALM3, PARP14, PCDHB16, PDE5A, PDZD2, PHLDA1, PIEZO1, PIEZO2, PIK3IP1, PINK1, PITPNC1, PLEKHF1, PLPPR4, PLS3, PLXNC1, PMAIP1, PMEPA1, POU6F1, PPIC, PPM1H, PPP1R3B, PRKCQ, PRKD1, PTPRT, RAB3IL1, RASGRF2, RASSF3, RFLNA, RFLNB, RGPD3, RGPD5, RSPO2, RUNX1T1, SCUBE1, SERPINB6, SERPINE1, SFXN3, SH3GL2, SHISA3, SHROOM2, SLC18B1, SLC4A4, SLC7A8, SLFN5, SLITRK2, SMAD7, SNED1, SNTB1, SORCS1, SOX4, SPATS2L, ST8SIA5, STC1, STK32B, STOM, SYNPO, SYNPO2, SYT14, TC2N, TES, THSD7A, TLE1, TLE5, TMEM200A, TMEM215, TNIP1, TOX, TRIB1, UNC5B, VAV3, VSTM2A, ZDHHC23, ZNF469, ZNF827
Column: mmc5.xlsx-kmeans_cluster1_dBase-Unnamed_48

Genes (197): ABCA9, ACTA2, ADAM12, ADGRG6, AFF3, AHDC1, ANGPT2, ARL4C, BAALC, BGN, BMP5, BORCS7, C11orf87, C1orf54, C7, CADM1, CBX8, CD248, CDH11, CDH2, CDX2, CEP41, CER1, CFL2, CNTN4, COL2A1, COL5A2, COLEC12, COTL1, CSF1, DAAM1, DACH1, DENND1B, DENND6B, DMRT2, DMTN, DNM3, DSP, EDARADD, EDN3, EGFLAM, ELOVL2, EML1, EN2, EPHA3, EPHB3, EYA4, FBLN1, FBLN7, FBXL17, FGF9, FLNC, FLRT3, FMN1, FOXD1, GABRA4, GAS2, GLIPR2, GPHN, GPR162, GPRIN1, GREB1, GREM1, GRIN3A, GRK5, HAPLN1, HES4, HHIPL2, HOXA4, HOXA5, HOXA7, HOXA9, HOXB2, HOXB3, HOXB4, HOXB5, HOXB6, HOXB7, HOXB8, HOXB9, HOXC4, HOXC5, HOXC6, HOXC8, HOXC9, HOXD1, HOXD3, HOXD4, HOXD8, HSD11B1L, HUNK, IGF2, IGFN1, IL1R1, JUN, KCNC1, KCNIP1, LAMC1, LEF1, LINGO1, LRMDA, LRRC27, LY6G6D, LY6G6F-LY6G6D, MAML3, MAP1A, MEOX1, MGLL, MGST2, MLLT3, MOK, MRC2, MSX1, MXRA8, MYO16, MYOCD, MYOM2, NCALD, NCOA6, NDNF, NID1, NID2, NKD1, NOTUM, NR2F1, NR2F2, NRP1, OLFM3, OSR1, PALLD, PARM1, PAX2, PCDH17, PCDH19, PDLIM7, PGM5, PLAGL1, PLEKHG3, POSTN, POU3F2, PRICKLE2, PROS1, PROX1, PRR3, PTCH1, PTCHD4, PTPRM, PYGO1, RAB32, RAB36, RFTN1, RHOB, RHOJ, RRAGB, RYR3, SALL1, SALL3, SARM1, SAT1, SCD5, SCML1, SCUBE3, SEMA3B, SETD7, SHANK1, SHC2, SIDT2, SLC1A4, SLIT2, SLIT3, SMPD3, SOX5, SOX6, SP6, SPOCK3, SPON1, SSTR2, STRA6, STS, SYK, TAGLN, TENM4, TGFA, TMEM132C, TNFRSF11B, TRPC6, TSHZ1, TTYH2, TXNIP, URAD, VIM, WNT3, WNT4, ZBTB16, ZNF503, ZNF703, ZNF804A
Column: mmc5.xlsx-kmeans_cluster2_dBase-gene_id

Genes (196): ABCA9, ACTA2, ADAM12, ADGRG6, AFF3, AHDC1, ANGPT2, ARL4C, BAALC, BGN, BMP5, BORCS7, C11orf87, C1orf54, C7, CADM1, CBX8, CD248, CDH11, CDH2, CDX2, CEP41, CER1, CFL2, CNTN4, COL2A1, COL5A2, COLEC12, COTL1, CSF1, DAAM1, DACH1, DENND1B, DENND6B, DMRT2, DMTN, DNM3, DSP, EDARADD, EDN3, EGFLAM, ELOVL2, EML1, EN2, EPHA3, EPHB3, EYA4, FBLN1, FBLN7, FBXL17, FGF9, FLNC, FLRT3, FMN1, FOXD1, GABRA4, GAS2, GLIPR2, GPHN, GPR162, GPRIN1, GREB1, GREM1, GRIN3A, GRK5, HAPLN1, HES4, HHIPL2, HOXA4, HOXA5, HOXA7, HOXA9, HOXB2, HOXB3, HOXB4, HOXB5, HOXB6, HOXB7, HOXB8, HOXB9, HOXC4, HOXC5, HOXC6, HOXC8, HOXC9, HOXD1, HOXD3, HOXD4, HOXD8, HSD11B1L, HUNK, IGF2, IGFN1, IL1R1, JUN, KCNC1, KCNIP1, LAMC1, LEF1, LINGO1, LRMDA, LRRC27, LY6G6D, MAML3, MAP1A, MEOX1, MGLL, MGST2, MLLT3, MOK, MRC2, MSX1, MXRA8, MYO16, MYOCD, MYOM2, NCALD, NCOA6, NDNF, NID1, NID2, NKD1, NOTUM, NR2F1, NR2F2, NRP1, OLFM3, OSR1, PALLD, PARM1, PAX2, PCDH17, PCDH19, PDLIM7, PGM5, PLAGL1, PLEKHG3, POSTN, POU3F2, PRICKLE2, PROS1, PROX1, PRR3, PTCH1, PTCHD4, PTPRM, PYGO1, RAB32, RAB36, RFTN1, RHOB, RHOJ, RRAGB, RYR3, SALL1, SALL3, SARM1, SAT1, SCD5, SCML1, SCUBE3, SEMA3B, SETD7, SHANK1, SHC2, SIDT2, SLC1A4, SLIT2, SLIT3, SMPD3, SOX5, SOX6, SP6, SPOCK3, SPON1, SSTR2, STRA6, STS, SYK, TAGLN, TENM4, TGFA, TMEM132C, TNFRSF11B, TRPC6, TSHZ1, TTYH2, TXNIP, URAD, VIM, WNT3, WNT4, ZBTB16, ZNF503, ZNF703, ZNF804A
Column: mmc5.xlsx-kmeans_cluster2_dBase-gene_name

Genes (112): ABCG1, ACSS3, ADRA2C, AFAP1L2, AJAP1, ALDH1A2, APLNR, ASAH2, ASIC2, BARX2, BMERB1, CACNA1I, CDX1, CES1, CLDN11, CNTFR, CTHRC1, CTSZ, CXCR4, CXXC4, DACT1, DES, DGKG, DKK1, DLL1, DPF3, EBF2, EDAR, ELMO1, ENDOD1, EOGT, EVX1, FABP5, FAIM, FAM163A, FGF10, FGF17, FGF18, FGF8, FNDC5, FOXC1, FOXC2, FOXL1, GAD1, GALNT13, GREB1L, GRIA1, HAS2, HES7, HEY2, HIVEP2, HOXA1, HOXB1, KCNK3, KRT71, LFNG, LRFN5, LRIG3, LRRC55, MEIS1, MEIS2, MESP1, MIXL1, MPP1, MSGN1, MYL9, MYO1F, NES, NRXN3, NTN1, NUDT4, PCSK5, PDGFD, PLAC1, PLCXD2, PPP1R16A, PRL, PRTG, PSTPIP1, QDPR, RBM20, RBP1, RCSD1, RSPO3, S1PR1, S1PR3, SEZ6L, SIX1, SKAP2, SLC8A3, SLCO2A1, SLIT1, SOAT1, SORCS2, SPTLC3, STARD8, STOX1, SUSD5, TAFA1, TBXT, TENM1, TGFB1, TNFAIP3, TNNC1, TPM2, TSLIG3A, TTLL7, VWCE, WNT5B, WNT8A, XIRP1, ZNF831
Column: mmc5.xlsx-kmeans_cluster3_dBase-gene_id; mmc5.xlsx-kmeans_cluster3_dBase-gene_name

Genes (294): A2M, ABCA4, ABCB4, ABTB1, ACKR3, ACSL1, ACVR1, ADGRA2, ADRA2A, AHNAK, AKAP19, AKR1C2, ANGPT1, ANXA1, ANXA2, APC2, APCDD1, ARHGAP28, ARHGAP29, ARHGAP31, ARHGEF17, ARID5B, ARSJ, ATOH8, ATP10D, ATXN1, BMI1, BMP2, BMP4, BTBD6, C1QTNF7, CA10, CACNA1C, CACNA1G, CACNG4, CAMK2D, CAMK2N1, CASS4, CAT, CBFA2T2, CCDC80, CCL2, CDC42EP4, CDC42EP5, CDH19, CDON, CHRM4, CHST15, CHST2, CHSY1, CILP, CLEC16A, CLEC1A, CNRIP1, CNTN5, COL1A2, COL3A1, COL6A1, COL6A2, COL6A3, COMMD3, CPE, CPED1, CREB5, CSDC2, CSPG4, CYP24A1, CYP26B1, CYP39A1, CYTH3, CYTL1, DAAM2, DAB2, DACT3, DCHS1, DDR2, DKK2, DLX1, DLX2, DLX5, DLX6, DPT, DUSP4, DYNC1I1, ECM1, EDNRA, EEPD1, ELK3, EMILIN1, EMP1, EMP3, ENTREP2, EPB41L3, ERN1, ETS1, ETV5, EVX2, F13A1, F2RL2, FAM43A, FAM89B, FBLN5, FGF7, FGL2, FILIP1L, FMOD, FOLH1, FOSL2, FOXO3, FRMD6, GASK1B, GLCE, GLIS1, GLT8D2, GMPR, GNAI1, GNG2, GPC6, GSTM3, GUCY1A1, HABP4, HECA, HEY1, HIVEP3, HOXA13, HOXB13, HOXC13, HOXD12, HOXD13, HS3ST1, HS3ST3B1, ID1, ID2, IFI44, IFI44L, IFIT3, IGF1, IGFBP3, IGFBP5, IGSF10, IGSF3, INHBA, INPP4B, INSC, IRX3, IRX5, ISLR2, ISM1, ITGA11, ITGA4, KALRN, KANK2, KCNA1, KCNA4, KCTD12, KLF6, LAMA2, LAMA3, LGALS1, LHX2, LIFR, LMX1B, LOX, LPAR1, LRAT, LRP11, LRRC17, LRRN3, LSAMP, LTBP3, MAML2, MBNL2, MECOM, MEF2C, MFAP2, MMP11, MMP14, MORC4, MPPED2, MSRB3, MSX2, MYL3, MYLIP, MYLK, NFATC4, NFIA, NFIX, NKD2, NPR3, NRP2, NTF3, OCA2, OLFML1, PAG1, PALM2AKAP2, PAM, PARVA, PCDH9, PCGF5, PCOLCE, PCSK9, PDE4D, PDE7B, PDGFC, PDGFRB, PDLIM4, PDP1, PELI1, PHACTR3, PHLDB2, PI15, PLA2G4A, PLCB1, PLCL1, PMP22, PPEF1, PPFIBP2, PRAC2, PRDM1, PRKCE, PRRX2, PTGR3, PTGS2, PTH1R, PTHLH, PTX3, PWWP3B, PXK, RAB40B, RARB, RERG, RFTN2, RGL1, RND3, RNF152, ROBO2, RUNX1, RUNX2, SAMD5, SCARF2, SERPINF1, SERTAD4, SGCD, SIPA1L2, SLC22A23, SLITRK6, SMAD6, SMAD9, SMARCA2, SNAI2, SNTA1, SOX11, SP7, SP9, SPRY1, SRPX2, ST6GALNAC3, SV2C, SVEP1, SYNE1, SYNM, TBX18, TBX2, TCF12, TCF4, TCIM, TDO2, TENM2, TFAP2A, TFAP2B, TGFB3, THBD, THSD4, TIMP3, TMEM117, TMEM119, TMEM204, TMTC2, TNC, TNFAIP8, TNS1, TRIL, TRIM49B, TRPS1, TSHZ3, TUBB6, TWIST1, TWIST2, UBE2QL1, WIF1, WNT16, ZCCHC24, ZFHX3, ZNF521
Column: mmc5.xlsx-kmeans_cluster4_dBase-gene_id

Genes (296): A2M, ABCA4, ABCB4, ABTB1, ACKR3, ACSL1, ACVR1, ADGRA2, ADRA2A, AHNAK, AKAP19, AKR1C2, ANGPT1, ANXA1, ANXA2, APC2, APCDD1, ARHGAP28, ARHGAP29, ARHGAP31, ARHGEF17, ARID5B, ARSJ, ATOH8, ATP10D, ATXN1, BMI1, BMP2, BMP4, BTBD6, C1QTNF7, CA10, CACNA1C, CACNA1G, CACNG4, CAMK2D, CAMK2N1, CASS4, CAT, CBFA2T2, CCDC80, CCL2, CDC42EP4, CDC42EP5, CDH19, CDON, CHN2, CHRM4, CHST15, CHST2, CHSY1, CILP, CLEC16A, CLEC1A, CNRIP1, CNTN5, COL1A2, COL3A1, COL6A1, COL6A2, COL6A3, COMMD3, CPE, CPED1, CREB5, CSDC2, CSPG4, CYP24A1, CYP26B1, CYP39A1, CYTH3, CYTL1, DAAM2, DAB2, DACT3, DCHS1, DDR2, DKK2, DLX1, DLX2, DLX5, DLX6, DPT, DUSP4, DYNC1I1, ECM1, EDNRA, EEPD1, ELK3, EMILIN1, EMP1, EMP3, ENTREP2, EPB41L3, ERN1, ETS1, ETV5, EVX2, F13A1, F2RL2, FAM43A, FAM89B, FBLN5, FGF7, FGL2, FILIP1L, FMOD, FOLH1, FOSL2, FOXO3, FRMD6, GASK1B, GLCE, GLIS1, GLT8D2, GMPR, GNAI1, GNG2, GPC6, GSTM3, GUCY1A1, HABP4, HECA, HEY1, HIVEP3, HOXA13, HOXB13, HOXC13, HOXD12, HOXD13, HS3ST1, HS3ST3B1, ID1, ID2, IFI44, IFI44L, IFIT3, IGF1, IGFBP3, IGFBP5, IGSF10, IGSF3, INHBA, INPP4B, INSC, IRX3, IRX5, ISLR2, ISM1, ITGA11, ITGA4, KALRN, KANK2, KCNA1, KCNA4, KCTD12, KLF6, LAMA2, LAMA3, LGALS1, LHX2, LIFR, LMX1B, LOX, LPAR1, LRAT, LRP11, LRRC17, LRRN3, LSAMP, LTBP3, MAML2, MBNL2, MECOM, MEF2C, MFAP2, MMP11, MMP14, MORC4, MPPED2, MSRB3, MSX2, MYL3, MYLIP, MYLK, NFATC4, NFIA, NFIX, NKD2, NPR3, NRP2, NTF3, OCA2, OLFML1, OR8S1, PAG1, PALM2AKAP2, PAM, PARVA, PCDH9, PCGF5, PCOLCE, PCSK9, PDE4D, PDE7B, PDGFC, PDGFRB, PDLIM4, PDP1, PELI1, PHACTR3, PHLDB2, PI15, PLA2G4A, PLCB1, PLCL1, PMP22, PPEF1, PPFIBP2, PRAC2, PRDM1, PRKCE, PRRX2, PTGR3, PTGS2, PTH1R, PTHLH, PTX3, PWWP3B, PXK, RAB40B, RARB, RERG, RFTN2, RGL1, RND3, RNF152, ROBO2, RUNX1, RUNX2, SAMD5, SCARF2, SERPINF1, SERTAD4, SGCD, SIPA1L2, SLC22A23, SLITRK6, SMAD6, SMAD9, SMARCA2, SNAI2, SNTA1, SOX11, SP7, SP9, SPRY1, SRPX2, ST6GALNAC3, SV2C, SVEP1, SYNE1, SYNM, TBX18, TBX2, TCF12, TCF4, TCIM, TDO2, TENM2, TFAP2A, TFAP2B, TGFB3, THBD, THSD4, TIMP3, TMEM117, TMEM119, TMEM204, TMTC2, TNC, TNFAIP8, TNS1, TRIL, TRIM49B, TRPS1, TSHZ3, TUBB6, TWIST1, TWIST2, UBE2QL1, WIF1, WNT16, ZCCHC24, ZFHX3, ZNF521
Column: mmc5.xlsx-kmeans_cluster4_dBase-gene_name

Paper: PMC9023813 (part 7 of 8)
